Source: Rummagene, which extracts columns of genes from supplementary tables. Genes are given as human symbols even where the study used another organism, and not in the table's order.

Genes (27): HSD3B1 SOD1 PNPLA8 CYP27A1 HSD3B7 ABCA3 CYP7B1 CYP7A1 ABCD2 PEX1 CYP8B1 PEX6 CROT PIPOX ABCA2 ABCD3 SLC27A5 HSD17B4 SLC27A2 PEX26 AGXT GNPAT PEX7 CYP39A1 PHYH AKR1D1 HACL1
Column: Table2.docx-0-SCP2

Genes (27): FADS2 MLYCD PEX19 APOA1 PRDX5 AQP9 PXMP2 NPC1 BBOX1 OPTN HSD17B6 NR1H4 PEX13 EPHX2 ACSL1 PEX16 GSTK1 ABCG4 AMACR ISOC1 ALDH9A1 HSD17B11 IDH1 PEX11A ABCG8 CYP46A1 ABCD1
Column: Table2.docx-0-HAO1

Genes (27): NR1I2 RETSAT SLCO1A2 DHCR24 GNMT ABCA9 ABCA6 ACSL5 PECR SULT1B1 LONP2 BCAR3 LCK CAT NR3C2 ALDH1A1 PEX12 SLC29A1 PEX11G KLF1 FDXR RXRA DIO1 ABCA8 FADS1 PFKM TTR
Column: Table2.docx-0-ALDH8A1

Genes (27): IDI1 SERPINA6 NUDT12 SLC35B2 ATXN1 ABCA4 SLC67A1 IDH2 ABCA5 AR EFHC1 SOAT2 ABCA1 TFCP2L1 BMP6 SULT2B1 NEDD4 NR0B2 SLC23A2 CH25H DIO2 LIPE RBP1 GCLM PAOX RXRG SLC23A1
Column: Table2.docx-0-GC

Paper: PMC13547527
